Paper: PMC3980604
Gene lists read by software from the paper's tables and supplementary files (Rummagene). Names were converted to human gene symbols, whatever the organism studied; row order is not kept.

Column: cancers-06-00179.pdf-10-Unnamed_0
Genes (15): ARHGEF39, AXL, BCL2, BCL2L1, CERS2, CYB5B, DENR, FOXO3, GALNT1, IL18, LAIR1, MSH3, PTGS2, QRFPR, ROCK2
